Paper: PMC4143225
Gene lists read by software from the paper's tables and supplementary files (Rummagene). Names were converted to human gene symbols, whatever the organism studied; row order is not kept.

Column: pone.0103871.s004.xlsx-Feuil1-Supplementary_information_-_Table_3
Caption: 18 miRNA which are deregulated in the ATC, a list of 79 mRNA targets (**Table S3**)  (XLSX)  Click here for additional data file
Genes (79): TRIO, SRGAP2, RASAL2, QKI, SPIRE1, USP31, TSC22D1, UBE2D1, BMAL2, DSE, C18orf54, LOX, LYPLA1, FRMD4A, AP1S2, ST3GAL6, SAMD9, COL1A2, NPL, MAP7D1, ITGA4, EED, WIPF1, VPS37C, SEC23A, TMEM33, PTPRG, ZEB2, TAP2, SLC26A2, NLN, CCNE2, MAP7, CCDC93, PXDN, MARCKS, NRIP1, KCNJ2, RNF145, ALDH1L2, RUNX2, PFKFB3, INSIG1, RBMS1, BACH1, ACOT7, RBM17, TRIB2, ANKRD44, CCSAP, MEF2A, ACAP2, CALU, SOCS3, STIL, PLEKHA8, IVNS1ABP, HMGA2, PHTF2, PTP4A1, BCAT1, CHD9, CBL, FN1, AGFG1, PGM2L1, DPY19L1, ARHGAP18, SLC31A2, OLFML2B, GLIPR1, MYO5A, USP48, PCLAF, PATL1, MMD, USP25, SH3KBP1, B3GNT5
